Gene lists read by software from the paper's tables and supplementary files (Rummagene). Names were converted to human gene symbols, whatever the organism studied; row order is not kept.

Genes (1236): ETNPPL, SLC1A5, CHMP1A, PON2, EYA2, ARHGEF12, MBP, FAM228B, APLP1, SAMD5, CASP1, MFAP4, DSP, SCYL3, CNN1, DNAJC24, OAS2, GINS3, ZNF365, SLC66A3, RFC4, AGTRAP, ITGA5, TXNRD2, SKAP2, EML1, SCCPDH, RGS12, KDELR2, BAMBI, RETSAT, TMEM139, CLDN12, SEPSECS, ST6GALNAC2, TMEM179B, OSGIN2, RHOBTB2, PGAP2, E2F7, SYT14, OSGEP, CTSS, TM7SF3, SH3PXD2A, GSAP, ADCYAP1R1, GFPT1, TMEM164, PTX3, COQ2, DENND4B, APBA3, FAM114A2, PTHLH, ZBTB47, TRMU, SNX16, TNFRSF9, KCNT2, OCIAD2, AP1S3, SAA1, TMEM42, PGM2, PCED1A, NACC2, PLK2, UBQLN2, CHST6, DTX3L, APC, IL7, THBS2, C11orf96, ITGB2, ZSCAN31, INTS5, ZCCHC24, CCDC68, FGF9, MTSS1, ELP3, CEP350, LRATD1, MDFIC, FUT8, CCNA1, VSIG10, GBP2, CD55, SH3GL1, GPC3, FLRT3, LYN, CTSH, APOBEC3F, MCRS1, PRELP, DTX2, YJU2, PEDS1, ZBTB43, TNFRSF10B, KIF2A, ARL6IP6, FGD4, CPVL, COL6A1, MAN2B1, TRERF1, LDAH, CIB1, CDKL5, CAVIN3, EDC4, DAPL1, APEX2, IFIH1, ABCC4, ANKS6, ANGEL2, HERC1, PML, GMEB1, TNFAIP6, PLIN2, VPS36, TENM3, BMP6, MAX, GPCPD1, FN1, TNC, CD9, CTHRC1, LARP4, ALDH1A3, PLEKHA4, MCCC1, RXYLT1, FRMPD1, LIMS1, PHAF1, LRRC8D, NAV3, ADPGK, SCAF4, PAK1, CASP6, PIK3CD, GLMP, SERPINA1, GM2A, AIFM2, RAP1GAP2, GALNT5, HMCN1, RASA3, SNX11, DGKI, HIVEP2, RALGPS2, PHLDA2, LMF2, ZDHHC24, ARHGEF28, COPS7B, ARHGAP24, EML5, EPB41L1, MYO6, HSD17B11, CSDC2, EFR3A, MVP, GIT2, BHMT2, PLTP, PHF5A, MRC2, EDNRA, ECE2, TRADD, GNPNAT1, BNC2, LBH, OSMR, ODR4, PARP11, TPST2, HSPA6, IL4R, TMEM260, ELOA, BAP1, SASS6, LHFPL2, KDM4A, CD109, COL16A1, SLC39A10, WDR53, PIK3IP1, ARC, KLHDC8B, CCN1, ADCY6, PXMP4, ZBTB45, SERPINH1, SEMA4C, KEAP1, MEDAG, XXYLT1, FER, CDC25B, RGCC, DEPDC7, FASTKD3, DUSP11, CDC42EP1, PTPN12, F13A1, MDN1, MCOLN3, PLEK2, KITLG, C3orf70, ACKR4, CXCL12, TSPAN2, FOXN3, CEP112, TGFB1I1, ELK1, VPS18, ALDH1B1, EPHX2, PEG10, DHCR7, RHCG, C1RL, C2CD2, VIT, HRH1, SELE, MACROH2A2, CCND2, TMEM138, OSCP1, FHIP1B, NFX1, HAGHL, ANXA8L1, DHPS, PCSK7, FAM171A1, BOC, USP6, WNT5A, FAS, FOS, ST3GAL2, YIPF3, PARP9, NMB, ALK, MCOLN2, AP3S1, SZT2, LAPTM4B, CSTF1, ANKRA2, GAL3ST3, FBP1, METTL22, TACSTD2, SPATA18, AHRR, OGT, ITGB1BP1, RGS3, MEAK7, CYB5R3, ARSA, DNAH17, DTX3, AP4S1, SLC44A1, LCA5, ZNF529, PHF20L1, EPHB1, GBP3, SOWAHA, SPCS2, ZNF860, ZNF416, H2AC25, CUTC, SPX, DPP3, SNCA, PJA1, NPHP3, COMMD7, SELENOP, STON1, ARSD, KLHDC2, GREB1L, CXCL1, MAGI1, GNG11, RNF144B, RHEB, CSF1, SGSH, EDA2R, GADD45B, RAB27A, ZBTB41, NCOA6, GLIPR1, SIK1, LRIG2, RHOG, SPDL1, AMPD3, CLIC6, CAPG, TLR1, PPARGC1B, OGDHL, CD83, SPAG4, CLCC1, ZNF334, PXDN, ZNF563, HMBS, EGR2, NUCB2, RAP1GAP, RELB, NT5E, SLC66A2, HSD17B7, HERC6, CHEK2, TMOD1, NAA40, BIN1, TMEM100, ZNF660, STMN2, IFT80, CPOX, MDGA1, BBIP1, OASL, LDLRAP1, DOCK7, CALHM2, RNF130, VGLL3, PDGFRA, FLVCR2, ITGB4, TUBB2B, ST3GAL4, TTC38, WDR24, DPF3, MISO1, DYNLT3, KIF13B, RFX2, THBD, PARP14, COL1A1, SUSD2, TLR2, RWDD2A, SYNJ2BP, C11orf24, GMPPA, SELENBP1, CLCF1, ADAMTS6, FBXW2, SFRP1, DCDC2, DCLRE1B, DKK4, NOM1, SEPTIN10, SLC8A3, ZMYM2, TNFAIP8, HECW2, PHF11, CADM3, CCL20, CNST, PDGFD, CASP8AP2, DCAF7, IL17RB, RFC3, GCNT1, COL4A1, TUB, DMXL2, NRP2, CACNA1C, PDLIM7, MYBPC2, KLHL27, MAP3K20, DGLUCY, C5orf46, F3, DNAI3, RPA1, SNRNP200, SH2B3, HEATR1, FKBP7, KATNAL1, MMP2, ESYT2, SORBS1, SLC49A4, IRF6, PTGDS, CD44, FILIP1L, CTSZ, HLX, METAP1, AP1M1, TENM2, DR1, KDELR1, MCM3, CD276, FBXW5, DSTYK, PGR, AGXT, PAN2, UFD1, GPX3, MEGF6, INHBA, OAZ3, ANGPT1, RNF24, NEDD4, RNASEH2B, DIMT1, GLIPR2, DDX60, RAD18, ZSCAN29, P3H2, KDM5B, CASP3, CYP24A1, SDC3, DNAJB12, TTC39C, B4GALT4, GGT5, TIA1, EDN1, FOSB, ZNF689, ZNF423, PLOD2, AREL1, C12orf75, AOX1, C12orf43, APOL1, ZNF408, EIF4E3, RAD52, CLSTN3, SPRYD7, C1orf52, INPP4B, SREBF2, P3H1, FAM174A, H1-0, TMEM161A, SH3BP2, LAMC2, FJX1, APOOL, TMEM63B, MALT1, KLHL15, TSPAN15, MRM3, MBD6, NEFM, NAT1, ENTPD7, RRAGB, PDIA5, ENTPD5, TRIM4, CPAMD8, PCDH7, F5, MTG2, RSAD2, MSC, PARP12, KLHL12, REEP5, CELSR3, KREMEN1, TPK1, TMEM51, TNFAIP2, UBE2W, ALDH3A1, FYN, CPM, TTC21B, DNMBP, ZNF300, IFI44, SH3BP5L, E2F3, TUBGCP3, ADAMTS3, CBR3, FXYD5, RCN1, IL27RA, SLC35G2, SLC38A9, WWC3, QKI, PPIH, TRIM47, MTERF1, FLVCR1, COG7, ANXA6, MTMR2, C1orf74, ANXA4, PIEZO1, BBS12, SEL1L3, GPRASP2, LTBP2, CA2, APLF, CYBA, ALG6, LOX, ADAMTS12, POLG, LYPD6B, PARP8, TMEM154, IQCE, IL24, PMS1, ECT2, CACNB4, DZIP3, LRRC34, SRGN, ZNF829, PDE8A, DGKH, TNIP2, PLCG1, CAB39L, IFI27, KLHL13, IL1R1, TP53I13, KPNA1, ZNF473, ABCA1, CRABP2, LACC1, ITFG2, PWP1, GOLT1A, CYBC1, CES2, OGA, NMNAT1, NOTCH1, SCUBE3, RASGRP1, CMBL, CYP27A1, CA3, APOL6, NSG1, IL1B, KIF1B, MBD4, WIPI1, GNAQ, ARMC2, IFI35, EML2, KCNQ5, ATG12, TCEAL2, RUNX1T1, PPP2R2B, STEEP1, NELL2, WDR90, DLC1, TULP3, ACSL4, EHD2, LOXL2, BMP1, POGLUT3, VRK2, SNX7, DCP2, INPP5K, ENC1, PIGV, ZNF765, RPN1, CFAP91, QSOX1, KLHL24, C2CD5, STARD3NL, KLF7, GCH1, ZNF469, MOXD1, NOL8, GOLT1B, ADRB1, NMI, ZNF221, RAB30, C5orf22, TRIM5, ZNF267, ANXA3, PSMD1, UBXN8, AKR1A1, NOVA1, CASP4, DBR1, MAPK4, APOE, RFTN2, ZNF594, DCC, STX12, SEMA6D, BMF, NCEH1, MPZL2, FGF10, WASHC5, LPGAT1, SLC35E3, RECQL, CPXM1, PPP1R21, PLA2G15, ME2, PLAU, NRCAM, HMGXB4, MBTPS1, ZFP64, SP110, ZNF439, MT1G, ULK2, APPL2, KYAT3, SLCO3A1, EGLN3, DEPP1, NEB, BAIAP2L1, CXCL5, GPD1L, C3, SLC26A4, USP40, ZNF880, JAG1, AHNAK2, GPR137B, OLFML2B, ECM1, COL4A2, NID1, SLC75A1, DSE, ETV4, ZMIZ1, PAPSS2, CHI3L2, HS1BP3, CCDC14, KCTD16, PKP2, TRIM35, OR51E2, CLCN3, ATP6V0A1, BBS4, KCNMB4, PLA2R1, RNF214, LPCAT2, NRDE2, PUS10, SUGCT, ARHGEF10L, SLC17A5, L3MBTL3, ITGAV, COL5A1, VANGL1, ORC3, PLEKHG3, MAPK10, USP25, ZNF107, KCNJ2, PVALB, CLDN6, BDNF, GPX8, LIPT1, MARVELD1, MRAP2, ZNF708, PDE6D, NMNAT2, TMEM128, TGIF2, RNF31, SLFN12, STAT6, B3GLCT, BPNT1, LSMEM1, MAP3K5, PLA2G5, PTPN4, BRD10, ZNF485, ZDHHC9, TECPR2, NOTCH2, RCN3, ZFP90, ABCC3, PDK4, AGPAT2, COLGALT1, PLD6, CASP2, STAMBPL1, RPP25L, NR3C1, SYTL2, PRKCB, PROS1, MAL, MTURN, F2RL2, MALL, BMERB1, RAB17, SEMA3E, BST2, SEZ6L2, CSF3, NTAN1, UTY, ALDOC, TRANK1, FAH, GPR176, WDFY1, RGS7BP, ALKBH4, SOAT1, BST1, ZNF671, TRIM32, ACOT9, PEX11G, CDR2, OR51E1, PLEKHG4, FBN1, FAM171B, GLB1L, DNMT3A, EPS15L1, TMED5, NUDCD1, AQP1, NAP1L3, CMTM3, TMEM200A, TRAM2, IGFBP7, YIPF4, TLE1, EPSTI1, C1orf21, ZBTB8A, ME1, PRSS12, RTCA, EXOC6B, BNC1, FBXO4, ZNF287, NLN, SLC7A2, PRKX, F2RL1, RNGTT, CORO1B, PRTFDC1, NDRG2, ABCA3, AMPH, ABCB9, LIG3, PLBD1, NT5DC3, BMP4, RPP30, BTAF1, HTATIP2, PFKFB4, RHBDF1, SH3YL1, AGFG2, ANAPC13, DLST, CERS6, TBC1D13, GOLM2, ARRDC1, IFT56, AFAP1L2, CEND1, TBC1D8, DCLRE1A, PRDM15, SLC16A7, GABPB2, AAR2, TMEM52B, TRAF1, PTGES, PNMA2, ARFGAP2, SYT13, SPICE1, PLBD2, BTN3A1, MCUB, NUAK1, COG1, PTGFRN, TMTC4, WWC1, GAREM1, SNX12, ENPP4, PTPN3, TLR4, ZBTB24, SLC30A4, AIFM3, HECTD3, MAP1LC3A, SCLT1, RNF25, SLC9A7, PDIK1L, WRAP73, FBXO21, SCRN3, ZFAND6, RAB36, FAIM, DPY19L4, MPHOSPH9, GLIS1, CMPK2, CCDC71, SLC39A8, AJAP1, ADGRA3, RBM45, ODAPH, CKB, RASL11B, TEFM, SNAI1, MVD, FAM220A, ICA1L, REEP2, CYTL1, RABGGTA, HSD17B2, ITPKB, CAMKK2, PKD2, KIF7, FCHO2, MPST, NR4A2, ZFP36, TAC1, EGR1, SIN3A, ZNF436, BTN3A3, TMEM44, ANK2, NAGA, TMEM109, ATP11C, ERAP2, CYP39A1, SRD5A3, LAMB3, TENT5B, SLC49A3, MED11, MAFG, ARL14, KRT7, ERP44, ADPRS, TMEM250, DTYMK, FOXJ3, CMTM4, C1QTNF7, MFAP2, MFGE8, LYST, ALPK2, RIPK2, CENPQ, AKAP8L, EPHX4, IL17RA, SFXN3, TOLLIP, AKAP12, FAR2, ANO10, OAS1, MX2, GALNT18, FIBIN, TRIM16, SLC25A19, GYPC, MMAA, SLC40A1, CARD16, FICD, SLC7A11, CRABP1, GFRA1, MPG, KLF10, CDIPT, SACS, ZNF385D, PLPP4, DPYD, RABEPK, CERCAM, GRP, SLC33A1, SMC6, RAMP1, MGAT5, TRAF3, THY1, LMAN1, DNAJA3, ZFYVE27, TOPBP1, INTS2, PRMT9, IFNAR2, ALDH4A1, ZNF641, DHX8, MDM2, MCM6, RNF144A, SLC51A, IKBIP, DAPK3, DMRTA1, ARID5A, NSL1, ST3GAL5, GBP1, ST6GALNAC4, REPS2, ERAP1, ANK3, P4HA3, STK39, ZNF24, ABTB3, NEMP1, WFDC2, ATL2, PPP3CC, ALDH1A2, SLC2A11, CIMAP3, ITGA11, MAP3K7, IL15, GDF5, BROX, RNASEL, ZFP30, RNPEP, TGFBRAP1, MRPL55, SH3PXD2B, ZMAT1, EEF1AKMT3, SNAP47, LNPEP, TNFRSF21, PEX11A, DDX28, TAGLN3, ETV1, ALDH18A1, SEC23IP, ZRSR2, DKK3, EXTL3, FAM131A, ATP1B1, KIF1C, ARL10, NOPCHAP1, FAM161B, SORL1, GPR180, STAT2, AGA, RAB18, ZEB2, ABL2, FRMD4A, SAMD9, CLBA1, SWAP70, CA10, MTCL2, TMEM171, TRIM59, ID4, ERG, OAS3, ITPR2, FRMD3, ZNF703, FLII, LGALS3, SEC31B, RNF135, EPS8, SOCS2, GNG2, SCG5, TBC1D9, RNFT1, ZNF605, MICAL1, H2AX, SS18L1, COL3A1, KLHL36, RNF185, TPCN1, PPP1R3E, APCDD1L, TCP11L1, NARS2, SPINT1, ADARB1, NCAPH2, TMEM17, PHLDB2, GORASP2, RAB31, MIOS, TRAF7, AUTS2, TUBGCP6, DRAM1, ROR1, TGM2, RNF121, COL6A2, UCHL1, MYO1D, TSEN54, ITIH5, BMAL2, CSKMT, WSCD1, MTPAP, STMP1, AMDHD1, GRK4, NUAK2, PARD6A, HACE1, HSPB8, HNMT, MIB1, TBL1X, SOX15, TLR3, EDN3, PLAAT4, NOG, FGF13, EGFL6, MGAT3, CERS4, XAF1, KAT14, KRAS, VPS13C, ENO3, YIF1A, EPS15, IL32, C1R, USP24, MCTP2, SHC3, RAB27B, FUCA1, ZBTB5, FLT1, BRAP, ASB7, TP53I11, PANK1, VMP1, PLPP2, FAP, REEP3, SBSPON, FAM193B, ZNF649, LAMC1, PRRG4, CDC42EP4, PPIC, SH3TC1, TOMM40L, ZNF665, FKTN, CCDC157, PARP4, TTLL1, MANBAL, SMAD4, CDKN2A, LIMD2, PLAC9, MGAT4B, SCN4B, VCAM1, RTL6, TNFRSF11B, KDSR, MAP1B, ZNF778, SPPL2A, FAM114A1, ARMH4, MRPL37, PISD, DHRSX, SFN, MRTFB, PLXNB1, ADGRE5, MANEA, IRAK4, F2R, ACOT13, CRLS1, SDF4, LCORL
Column: cornea-45-196-s002.xlsx-1307_DEGs-gene_id

Genes (1235): BPNT1, APOL6, IRF6, KREMEN1, COL5A1, FOS, ERAP2, DMRTA1, PDE6D, FBP1, GNG11, APBA3, NOTCH2, SH3PXD2A, MARVELD1, IKBIP, EDC4, SCN4B, SH3BP5L, CRLS1, DTX3L, IFT56, SLC49A4, NID1, ELP3, ARC, RAB31, DR1, ENO3, LRRC8D, SLC25A19, SHC3, TNFRSF9, PHAF1, MAP3K7, MAPK4, TNFAIP8, YJU2, DCLRE1B, AGTRAP, TMEM17, TOMM40L, PRTFDC1, IL17RA, VANGL1, MDM2, ZBTB45, UBQLN2, ZNF408, DRAM1, NAV3, SCCPDH, OSGEP, FILIP1L, LIG3, PLD6, TMTC4, CORO1B, SMAD4, DGKI, CA2, ADCYAP1R1, RUNX1T1, ZNF708, TNIP2, CPAMD8, NUCB2, ZNF439, HACE1, SCAF4, DLC1, ZFAND6, TUBGCP6, EML2, GPR176, DSTYK, RAP1GAP2, PHLDA2, ANK3, EDN3, ARSD, IFNAR2, GRP, RAD52, MGAT3, SLC17A5, BTN3A3, CHMP1A, TRAF1, CSDC2, POGLUT3, CSTF1, KCNJ2, MVD, GPX8, GSAP, C5orf22, RPP25L, MPST, ADCY6, NFX1, MANEA, SLC39A10, SCUBE3, PPP1R21, MACROH2A2, DPF3, OAZ3, RAP1GAP, CDC42EP4, F3, USP24, PARD6A, ODAPH, SRD5A3, CERCAM, BRAP, CYB5R3, MX2, PARP4, NCEH1, ACOT9, CTHRC1, CD109, ANXA6, NRCAM, PTHLH, MBD4, TBC1D13, PHF20L1, E2F7, SELENOP, BST2, EXTL3, PLA2R1, TMEM63B, EPS15L1, PON2, NEFM, RIPK2, SAMD5, NCOA6, DNAJB12, ATP11C, LPGAT1, ITGA5, KIF1C, ABTB3, SAMD9, C5orf46, CEP112, P4HA3, C1orf21, AGFG2, INTS2, CDKN2A, STK39, KDM5B, SH3PXD2B, PARP9, ABCA3, GM2A, SIN3A, ECT2, SNX7, SLC51A, TPST2, OSCP1, PLA2G15, CNST, SKAP2, TRIM47, DDX28, FRMPD1, LAMC2, ARFGAP2, LOXL2, NOTCH1, ZBTB47, FLVCR2, SOD2, ZBTB24, MPHOSPH9, DPP3, FOXJ3, REEP2, RABGGTA, ALKBH4, ZNF605, CASP8AP2, MDGA1, SCG5, AGA, PJA1, KLHDC8B, TGFBRAP1, EML1, DEPDC7, COG1, FOXN3, NTAN1, RNFT1, CYP39A1, EPS8, RXYLT1, KLHL13, RHOBTB2, TNFAIP6, RBM45, KLHDC2, TPCN1, FYN, TSEN54, ITGB4, MDFIC, ZBTB41, PLAC9, SLC44A1, CRABP1, SYT13, RNGTT, PRSS12, SYT14, SRGN, PARP11, PRELP, PRMT9, KCTD16, LAMB3, FRMD3, LOX, CALHM2, MEDAG, H2AX, UFD1, ENTPD7, TRIM32, H1-0, ENC1, TTC39C, PLCG1, CA3, EDA2R, ITFG2, FGF13, STARD3NL, RHCG, ZFYVE27, PLBD2, TMEM200A, ERG, AFAP1L2, JAG1, SLC49A3, CCNA1, RHOG, MBP, PXDN, FAIM, ADAMTS12, GLIPR2, PAK1, ADRB1, NMI, TSPAN2, CDKL5, MAN2B1, DMXL2, AREL1, EFR3A, MPZL2, PFKFB4, CYBA, PHLDB2, WNT5A, DNMBP, SYNJ2BP, ANKS6, SGSH, DHRSX, CLIC6, CKB, CAMKK2, ZFP64, IGFBP7, TTC38, NSL1, FN1, COL3A1, IL7, TUB, APC, VRK2, ITGAV, H2AC25, UBXN8, NEDD4, REEP5, RASGRP1, LRRC34, FAM114A2, HSD17B7, GOLT1A, OAS1, FAM114A1, KDSR, ZMYM2, GPX3, DPYD, LCORL, RCN1, SNX11, ANGEL2, MMAA, FKTN, OSGIN2, TMEM128, ITGB1BP1, SCLT1, SEZ6L2, FAM193B, BTAF1, AHRR, STAT2, PARP14, LMAN1, ITIH5, ANKRA2, BAMBI, TRIM16, CSF1, MBTPS1, KRT7, PLA2G5, LTBP2, TMEM139, MYO6, TCEAL2, TMOD1, DGLUCY, GALNT5, TMED5, ALDOC, LHFPL2, MAFG, GPR137B, RAMP1, SH3BP2, PDIA5, RAB17, ENTPD5, FBXO4, ITGA11, GLIS1, CACNB4, CYP24A1, F5, PLBD1, TNFRSF21, ANXA4, TLR4, CYTL1, SEC23IP, VSIG10, CD276, GPRASP2, ESYT2, RPA1, NLN, PRKCB, EXOC6B, ETV4, MTSS1, PGR, SZT2, SAA1, CERS6, ANXA8L1, ALDH4A1, FAM131A, TTLL1, ZNF485, RTCA, RNF214, SLC1A5, FBN1, MPG, GCH1, CTSH, INPP5K, CLSTN3, MYO1D, TXNRD2, YIPF4, COMMD7, CLBA1, ZNF267, CD44, PRDM15, CCN1, IRAK4, LSMEM1, HRH1, ARRDC1, NRP2, PPIC, EPHB1, KDELR2, RASL11B, MAP1LC3A, IFI35, AP3S1, TGM2, MYBPC2, SCRN3, TMEM154, REPS2, PDGFD, RFX2, CBR3, ALDH1B1, SLC75A1, C3orf70, RNF185, DAPL1, RECQL, OGT, TBC1D9, TMEM44, RGS7BP, APOL1, STAT6, FUT8, KLF10, WASHC5, MALT1, SS18L1, SLC26A4, SH3YL1, FAM171B, TNFRSF11B, SFXN3, CIB1, MCM6, TRAF3, MGAT5, DKK4, KYAT3, NCAPH2, FIBIN, TNFRSF10B, NEB, HECTD3, PRKX, VMP1, SIK1, CARD16, THBS2, BTN3A1, PCSK7, PROS1, TM7SF3, ZNF300, TMEM52B, CPM, MMP2, ZNF416, LPCAT2, TRIM59, DHCR7, NDRG2, MBD6, OGDHL, KEAP1, SLC7A2, GNG2, CDC25B, MEAK7, CLCN3, ITPKB, ZMIZ1, USP25, BMP6, SEMA4C, SLC66A2, RSAD2, GGT5, ARHGEF10L, CNN1, PANK1, CTSS, PEG10, PDE8A, MFAP2, FER, TP53I13, ALDH1A2, PLPP2, OASL, HMBS, QSOX1, SFRP1, IFIH1, E2F3, HFE, ANO10, GFPT1, SPINT1, ME2, BIN1, SLC38A9, WDR90, NRDE2, ANGPT1, AMPH, AIFM3, KCNT2, TEFM, IL1R1, TNC, UCHL1, CMTM4, CELSR3, SLFN12, IL32, RNF121, GBP2, CTSZ, GPD1L, TMEM138, WDFY1, IQCE, MCRS1, CXCL12, CPVL, APLP1, ZNF287, NOM1, HSD17B11, GNAQ, AOX1, SLC66A3, DTX3, C1orf74, ST3GAL5, FAM228B, ZNF334, HMCN1, MAX, TSPAN15, EGR2, HSPB8, CHST6, NOVA1, RNF130, TGFB1I1, IL4R, CLCC1, CDR2, PLEKHG3, SBSPON, NUAK1, ARL6IP6, CD83, KLF7, AGXT, FAR2, SNAI1, MANBAL, TECPR2, LARP4, BBS4, MTMR2, ZNF649, TIA1, CPOX, CMBL, DEPP1, COQ2, ST6GALNAC4, PKP2, CPXM1, THY1, SEL1L3, MRC2, XXYLT1, TUBGCP3, DENND4B, TENM2, RHBDF1, HIVEP2, SLC40A1, INTS5, STAMBPL1, NEMP1, TRADD, CERS4, PUS10, ARMC2, HLX, CA10, EPSTI1, ALDH3A1, ABCC3, SERPINH1, ACOT13, C2CD5, DCLRE1A, CASP1, RCN3, TMEM100, TLE1, TRIM4, CCDC71, UBE2W, AP1S3, NAA40, NUDCD1, DDX60, DTX2, PLTP, ZNF594, OR51E2, MALL, PTGDS, TOPBP1, ZMAT1, ADAMTS3, BMERB1, FBXW5, MAGI1, EGR1, SEMA3E, KRAS, PPP3CC, FOSB, DTYMK, MRTFB, ABL2, APCDD1L, NELL2, SH3GL1, CCDC68, L3MBTL3, DHX8, HSD17B2, SLC16A7, BAIAP2L1, MEGF6, APLF, METTL22, CFAP91, HECW2, REEP3, BNC2, GLIPR1, FXYD5, TACSTD2, LMF2, GRK4, BMF, RFTN2, SYTL2, TLR3, ZBTB8A, ROR1, CCDC14, ENPP4, OSMR, BMP1, APPL2, SNCA, NAP1L3, LIPT1, NAGA, CSF3, GLB1L, ATL2, CHI3L2, CASP6, GADD45B, ARL14, ZNF473, NMNAT1, MRPL55, PLIN2, DNAH17, COPS7B, ZNF24, WWC3, NPHP3, MICAL1, KLHL27, ZNF563, APEX2, TUBB2B, MIB1, FAM161B, EDNRA, SPPL2A, FAH, GBP3, PNMA2, NMB, SNAP47, KPNA1, BST1, LIMS1, ZNF671, SLC33A1, RRAGB, RNPEP, ARMH4, GNPNAT1, PHF11, DNAJA3, TRIM35, NOL8, ETNPPL, SLCO3A1, PMS1, DBR1, EDN1, ZNF880, HNMT, ZNF469, RABEPK, SNX16, CEND1, ZNF765, PRRG4, MISO1, AIFM2, LAPTM4B, FICD, TULP3, PEX11A, KDELR1, GREB1L, AJAP1, B3GLCT, MTCL2, ANK2, EPHX2, NMNAT2, FBXO21, ZDHHC24, ZNF689, NARS2, MTERF1, TGIF2, PAN2, PLAU, STX12, ALDH1A3, C11orf24, P3H2, RGCC, DNAJC24, OR51E1, LRATD1, MCUB, CYBC1, SH2B3, RAB30, NUAK2, TBC1D8, APOOL, EYA2, AKAP12, TCP11L1, PLPP4, ZNF529, CASP3, PLXNB1, ST3GAL2, GPC3, FRMD4A, TMEM42, SFN, CACNA1C, F2R, COL16A1, AHNAK2, VPS36, FGF10, TPK1, ZFP30, DCDC2, RNF31, SOX15, BNC1, CYP27A1, MTG2, RPN1, ACKR4, TMEM109, KCNQ5, ELK1, DCC, KLHL15, GPCPD1, COLGALT1, SUSD2, ZNF385D, HS1BP3, APOBEC3F, AKAP8L, MVP, MCTP2, RTL6, USP6, PTPN4, PTPN12, STON1, P3H1, ITPR2, GDF5, HTATIP2, ZNF641, RPP30, PXMP4, ZNF778, CLDN12, SPX, ADGRA3, PIK3CD, RASA3, RAB27A, GOLM2, LDAH, MOXD1, MAL, ZNF221, IL17RB, EEF1AKMT3, C1orf52, CSKMT, SEMA6D, CCL20, SNRNP200, EIF4E3, STEEP1, CMPK2, MSC, MCOLN3, TMEM51, PCED1A, SCYL3, KLHL36, SEC31B, PSMD1, YIF1A, C11orf96, ADAMTS6, TNFAIP2, INHBA, FHIP1B, CAPG, WIPI1, NT5E, PHF5A, DZIP3, SEPSECS, FLII, FAM174A, PIGV, GMPPA, LDLRAP1, GORASP2, OLFML2B, AUTS2, EHD2, ZNF365, C2CD2, CRABP2, OGA, AQP1, PVALB, IFT80, CENPQ, HMGXB4, RNF25, MED11, RFC3, GLMP, TLR1, FLRT3, FJX1, PDLIM7, TRIM5, SLC9A7, PTGFRN, SPICE1, RNF24, SH3TC1, B4GALT4, DYNLT3, PLOD2, CES2, NACC2, FLT1, TTC21B, CAB39L, SLC30A4, RNF135, MAP3K20, BAP1, DAPK3, RNF144B, DPY19L4, CMTM3, RETSAT, RGS12, PPP2R2B, SLC35G2, LACC1, LIMD2, CD9, TENT5B, OCIAD2, EGLN3, RNASEL, GFRA1, RHEB, MFAP4, YIPF3, LRIG2, WDR24, SASS6, CIMAP3, COL6A2, IL24, AMDHD1, IFI44, TRMU, WWC1, FGD4, STMP1, DKK3, TLR2, ADPRS, ZNF829, EGFL6, POLG, CASP2, DCAF7, TMEM164, RGS3, AP4S1, SP110, QKI, TENM3, RALGPS2, SACS, WSCD1, VGLL3, CLCF1, STMN2, ZNF660, PML, TP53I11, ELOA, RELB, MT1G, C12orf75, AKR1A1, EPS15, GALNT18, AMPD3, MAP3K5, ZRSR2, NAT1, TRAF7, RNF144A, GINS3, ORC3, NOG, F2RL2, PTPN3, HERC1, BMAL2, ERAP1, FBXW2, SNX12, ZNF665, FAP, ZBTB43, PIEZO1, ST6GALNAC2, C3, OAS2, GBP1, COL4A2, HERC6, THBD, F13A1, KIF7, PEX11G, WRAP73, ZNF703, SPAG4, PLK2, SPATA18, LCA5, OAS3, ABCC4, MGAT4B, GCNT1, PAPSS2, RFC4, CDC42EP1, MFGE8, MCOLN2, ZSCAN29, RAB18, ZNF860, ARHGAP24, LYST, PPIH, ALDH18A1, GAREM1, METAP1, PDK4, ARL10, GMEB1, BRD10, ECM1, LAMC1, ICA1L, DSP, PLAAT4, RNASEH2B, NR3C1, C1QTNF7, ZDHHC9, NOPCHAP1, LYN, RWDD2A, BBS12, ME1, ODR4, GYPC, C1R, PKD2, FCHO2, KATNAL1, TBL1X, ZSCAN31, AGPAT2, LYPD6B, ABCB9, FKBP7, ALK, FAM220A, IL1B, LNPEP, ANAPC13, C1RL, ANXA3, BBIP1, SERPINA1, ZBTB5, KIF2A, SLC8A3, PPP1R3E, FUCA1, TRANK1, PGM2, ITGB2, VPS18, VPS13C, ATP6V0A1, HAGHL, KITLG, KLHL12, SLC2A11, BOC, BHMT2, ATP1B1, ARHGEF12, SDF4, KIF13B, SPCS2, PEDS1, IFI27, NR4A2, NSG1, CXCL5, ETV1, GAL3ST3, PTX3, DCP2, INPP4B, ZFP90, HEATR1, CCDC157, COL1A1, LGALS3, PLEKHG4, MDN1, PPARGC1B, TMEM250, MRM3, DUSP11, CDIPT, WFDC2, ZCCHC24, DLST, BMP4, COL4A1, AP1M1, USP40, ACSL4, WDR53, SLC39A8, TAC1, DNMT3A, TRAM2, TMEM260, FASTKD3, FAM171A1, TOLLIP, KIF1B, SLC7A11, PTGES, APOE, F2RL1, FLVCR1, DGKH, IL15, MRPL37, PGAP2, MRAP2, BDNF, DIMT1, TMEM171, SOWAHA, DNAI3, ZEB2, CAVIN3, GABPB2, SORL1, SMC6, PCDH7, ARHGEF28, TMEM179B, PIK3IP1, UTY, MTPAP, COG7, SUGCT, MAPK10, TMEM161A, PDIK1L, DSE, PWP1, SELENBP1, EML5, VIT, ULK2, CUTC, VCAM1, MIOS, SPRYD7, SELE, CCND2, SOCS2, PLEKHA4, LBH, EPHX4, KDM4A, CLDN6, AAR2, ASB7, PLEK2, CASP4, SWAP70, MAP1B, CHEK2, MCM3, ATG12, XAF1, GIT2, TAGLN3, IL27RA, KCNMB4, SDC3, HSPA6, CXCL1, NT5DC3, MTURN, FGF9, ADARB1, SOAT1, ZNF436, SLC35E3, ECE2, PARP8, RAB36, C12orf43, ALPK2, ARID5A, SREBF2, PDGFRA, DOCK7, ZFP36, ALG6, GOLT1B, CADM3, RAD18, ST3GAL4, CD55, BROX, COL6A1, MCCC1, ABCA1, ZNF107, PISD, SORBS1, TRERF1, PARP12, ERP44, ZNF423, RAB27B, SPDL1, ARSA, ID4, FAS, EPB41L1, CEP350, GPR180, DHPS, KLHL24, ADPGK
Column: cornea-45-196-s002.xlsx-1307_DEGs-gene_name

Genes (188): SLC2A11, SLC8A3, KCNJ2, HAGHL, ATP1B1, NOG, PCDH7, H2AC25, CHST6, EDNRA, GAL3ST3, CA10, FGF9, PVALB, RAP1GAP, RAB30, CLDN6, NDRG2, TMOD1, CSKMT, WSCD1, RGS7BP, ZNF221, NMNAT2, ADCYAP1R1, H2AX, SOX15, MAPK4, ALDOC, FJX1, C2CD5, SOWAHA, SNCA, MBD6, TENT5B, DKK4, SNAI1, PLA2G5, ARC, ALK, SEMA6D, CYTL1, ZNF689, PDK4, OGDHL, GRK4, AFAP1L2, ATP6V0A1, TUB, SORL1, EPB41L1, EML5, CEND1, SFRP1, C1orf21, DCLRE1A, RGS3, CPAMD8, NMNAT1, PEG10, AIFM3, TOMM40L, CD83, DGLUCY, WWC1, SEC31B, FRMPD1, WDR90, OGT, SYT13, GADD45B, SIK1, CRABP1, FGF13, ZNF703, EPHB1, EYA2, ARHGAP24, CELSR3, F13A1, ADRB1, ZNF423, EPHX2, FAM171B, SPX, EGR1, NUAK1, ZSCAN31, AJAP1, ERG, ID4, INPP4B, NOVA1, EPHX4, AMDHD1, MAL, ZNF778, RUNX1T1, ANXA6, SPAG4, PFKFB4, DCC, PPP1R3E, ZNF385D, ITPKB, ZFP36, EDN1, TMEM100, NEFM, ADAMTS3, FOS, KLHDC8B, FAM131A, THBD, ENO3, PRKCB, FRMD4A, EEF1AKMT3, GPD1L, PTGDS, DENND4B, EGLN3, ZMAT1, EXTL3, TMEM139, CYP39A1, ANK2, ETNPPL, KLF10, FGF10, ABCA3, EGR2, NELL2, ITFG2, TRERF1, MTSS1, SEMA3E, APLP1, GPRASP2, SLC25A19, NUAK2, ARL10, HSPA6, MAGI1, PRELP, FOSB, CRABP2, RAD52, LSMEM1, PPARGC1B, MRAP2, SLC9A7, PAN2, AQP1, MDN1, GOLT1A, APOE, GPX3, DNAH17, ALDH1A2, CA2, PARD6A, USP6, REPS2, CA3, ARL14, RASL11B, PGR, SORBS1, DAPL1, LRATD1, REEP2, DCLRE1B, MGAT3, TCEAL2, FLRT3, CKB, FRMD3, SLC26A4, ZNF334, TAC1, FAR2, FBP1, NR4A2, SELENOP, RAB17, CCN1, PANK1
Column: cornea-45-196-s003.xlsx-231_upregulated_DEGs-gene_id; cornea-45-196-s003.xlsx-231_upregulated_DEGs-gene_name

Genes (1048): ZNF439, RHOBTB2, KIF7, CACNA1C, MTMR2, TMEM109, GPR176, POLG, TENM2, TSPAN15, C11orf24, TMEM179B, HSD17B7, NEDD4, TLR3, BOC, COL4A2, MAPK10, KIF1B, PIK3CD, YJU2, SLC30A4, LARP4, KEAP1, DTYMK, PLEKHG3, TMED5, NPHP3, HMGXB4, SDC3, FAP, STMP1, TMEM17, GCNT1, OAS1, FASTKD3, TMEM200A, ZBTB8A, HIVEP2, HMBS, PHF5A, LIMS1, PHAF1, ZNF408, MCM3, KIF2A, DEPDC7, SCUBE3, PRSS12, SCG5, PMS1, LPCAT2, DEPP1, AIFM2, MDM2, VPS36, VSIG10, IL27RA, MAP3K20, CLBA1, RNASEH2B, DGKH, HERC1, RFC4, LIPT1, OGA, ZFAND6, ANGPT1, GOLM2, CCL20, ENPP4, GYPC, ACSL4, VCAM1, MAFG, ARRDC1, CD55, C3orf70, DGKI, TNFRSF21, RNF130, CMTM3, GLIS1, KLHL13, COL6A1, DNAJC24, ARFGAP2, SLCO3A1, TBC1D9, TRMU, HRH1, TULP3, ENC1, COL4A1, ATG12, TTC38, ELK1, NUCB2, FER, DDX28, TNFRSF10B, P3H2, TRAF1, SBSPON, SCN4B, TUBB2B, PAPSS2, GBP3, NARS2, AHRR, APBA3, XXYLT1, PRMT9, ODR4, SASS6, PRDM15, RHOG, L3MBTL3, AHNAK2, HMCN1, FAH, UBE2W, TUBGCP3, NACC2, TMEM171, TSPAN2, SGSH, ALDH3A1, FUT8, IL4R, RNASEL, NAT1, CD109, NEMP1, PTGFRN, F2RL2, MVP, ABCC4, SNAP47, CASP3, RAB36, BAIAP2L1, CASP1, NOM1, ZNF287, MPST, DTX3, EXOC6B, ITGB1BP1, VMP1, F2R, PLCG1, PIK3IP1, SH3PXD2A, METAP1, PLPP2, NOL8, TGFB1I1, GFRA1, MALT1, SEMA4C, GOLT1B, UBXN8, RAD18, DNMT3A, CCDC157, FOXN3, ARSD, SPDL1, CALHM2, CRLS1, GBP1, DLC1, LIMD2, GLB1L, DTX3L, ERP44, TNIP2, ECE2, PPIH, MARVELD1, SH3BP5L, MAP3K5, SNX12, SEPTIN10, DHX8, SREBF2, PDGFD, SCAF4, TRIM47, FAM220A, TBL1X, UTY, NCOA6, EFR3A, DNAI3, GNG2, ELOA, NCAPH2, ZNF641, UFD1, ARHGEF10L, SLC75A1, CDC42EP4, ANKS6, C12orf43, FIBIN, AREL1, CASP4, DPY19L4, NFX1, TGIF2, NMB, DLST, LRRC34, PARP9, YIPF3, USP40, PDE8A, F5, SLC33A1, DHPS, LYPD6B, RTCA, IFT56, SKAP2, HLX, LCA5, GLIPR2, PNMA2, ARMC2, SDF4, GRP, MGAT5, SUSD2, LOXL2, SHC3, SPPL2A, ERAP1, SLC66A2, CIB1, AGPAT2, LMAN1, SOAT1, KATNAL1, PLBD2, TMEM138, KLHL24, SEPSECS, TPST2, KLHDC2, SFXN3, FKBP7, RNPEP, ARHGEF12, LACC1, GM2A, OSMR, BDNF, FN1, MEAK7, CAMKK2, FLVCR2, TLR2, AP1S3, PLEKHG4, CYP24A1, CLCF1, RTL6, C2CD2, MANEA, RABGGTA, BMERB1, OR51E1, QSOX1, FAM193B, MED11, NUDCD1, KIF1C, TMEM250, AKAP12, NAV3, NOTCH2, CD44, BMP4, SRD5A3, LAMB3, BST2, BMAL2, ALDH18A1, KCTD16, PHLDB2, PXMP4, ULK2, ST3GAL5, SH3PXD2B, ANGEL2, FAM171A1, TLR1, FGD4, ADGRA3, IKBIP, LGALS3, MTURN, MMP2, PPP3CC, AKAP8L, RETSAT, BAMBI, CCDC71, MAP1LC3A, SLC49A3, OAZ3, CDKN2A, KRT7, E2F7, POGLUT3, RNF214, GPCPD1, AUTS2, STX12, ARHGEF28, CMTM4, HERC6, NOTCH1, GFPT1, PKD2, XAF1, NRDE2, MAP3K7, C12orf75, ITPR2, ZNF708, ABL2, TBC1D8, KITLG, HNMT, PTPN12, GMPPA, ADGRE5, PHF11, ZNF485, HS1BP3, PAK1, NRCAM, TOPBP1, RAB31, PRKX, ZNF765, VGLL3, CSDC2, ITGA11, KAT14, ZNF671, GMEB1, C11orf96, ZMIZ1, PDIK1L, EML2, SH3GL1, VPS13C, HECW2, GNPNAT1, SLFN12, CERCAM, TUBGCP6, CHEK2, RRAGB, SPICE1, TP53I11, CCDC68, CSTF1, CMBL, B4GALT4, APOL6, TMEM164, HTATIP2, MANBAL, COL6A2, RAB27B, TRIM5, NLN, C1RL, DNAJA3, RNF144A, SERPINA1, GPX8, RHEB, AP3S1, COL3A1, TPK1, OSGIN2, PML, SLC17A5, PLBD1, APOOL, EDA2R, PLA2G15, FBXW5, ELP3, RXYLT1, BROX, GORASP2, MCTP2, TLR4, TSEN54, C5orf46, DKK3, FAM228B, CBR3, CASP8AP2, ZNF267, BRD10, DPP3, PISD, MCCC1, APOL1, SAMD9, TAGLN3, SZT2, ETV4, APLF, CFAP91, NTAN1, RFC3, MTCL2, MT1G, GPC3, DSE, ANXA4, TRAF7, TRIM35, CIMAP3, PROS1, LCORL, NAGA, SCRN3, PUS10, GABPB2, PLD6, DSTYK, TM7SF3, ZMYM2, RPN1, TIA1, WDR53, KDELR1, LBH, DZIP3, FBXW2, KRAS, TRANK1, NT5DC3, COLGALT1, NEB, RPA1, RNF24, PLA2R1, COPS7B, ALG6, PARP4, MDGA1, TP53I13, MICAL1, PEX11G, SLC35G2, PEX11A, FAM174A, EPS8, DBR1, CNN1, TRIM32, ACKR4, IFNAR2, MISO1, LDLRAP1, FAS, CYB5R3, TGM2, LOX, WASHC5, PDE6D, TACSTD2, PIEZO1, CENPQ, SLC7A2, TMEM128, EGFL6, MEGF6, SNX16, PLPP4, IL7, TMEM51, ZNF107, ABCC3, KLHL15, RCN3, ABCB9, CORO1B, EML1, INHBA, MAX, NOPCHAP1, F3, STARD3NL, FILIP1L, IRF6, F2RL1, PTPN3, SH2B3, ITGB4, BBS4, GNAQ, FBN1, AP4S1, OLFML2B, ADPGK, NSG1, ERAP2, TMEM42, BPNT1, ACOT13, IL24, ATL2, NSL1, VRK2, ZFP30, CPVL, RNF144B, TNC, HSPB8, NAP1L3, PTX3, SEZ6L2, MPG, CERS4, ANK3, RALGPS2, VPS18, ZRSR2, IRAK4, MMAA, RNFT1, ESYT2, BMF, APPL2, CXCL12, SLC49A4, SLC35E3, IFI35, FBXO21, ADPRS, TXNRD2, PLXNB1, NCEH1, LRRC8D, ITIH5, WWC3, ADAMTS12, RAP1GAP2, USP25, TENM3, ATP11C, GIT2, RELB, MRC2, CASP2, TNFRSF11B, MPHOSPH9, TMTC4, STON1, SMC6, DSP, ALKBH4, ABCA1, MFAP4, LTBP2, BBS12, NRP2, MFGE8, ZNF860, PHLDA2, LYST, OR51E2, LAMC2, BHMT2, DMXL2, CADM3, PON2, STAT2, OSGEP, RFTN2, INTS5, KYAT3, USP24, ZNF469, KLF7, TRAF3, SELENBP1, TGFBRAP1, STMN2, TNFAIP8, COL5A1, MALL, ZNF365, PRTFDC1, TRADD, PIGV, KLHL27, TPCN1, CCND2, RNF185, SELE, RAMP1, CTSH, CDC25B, BBIP1, INTS2, ROR1, ZCCHC24, CERS6, BNC1, CSF3, DYNLT3, SNX11, MPZL2, MYBPC2, EDC4, RGCC, PLEKHA4, GLIPR1, GPR137B, BTN3A1, ASB7, PLTP, ZFP90, ZNF665, SP110, CEP112, AGXT, FYN, ST6GALNAC2, GBP2, LIG3, ZEB2, ZBTB45, ALDH1B1, PWP1, C1orf52, STAT6, CXCL1, SCYL3, FLT1, FLII, RAB27A, HACE1, HECTD3, SLC38A9, OAS2, CPXM1, ECM1, GREB1L, COG7, QKI, REEP5, TRAM2, CTSS, DNMBP, CACNB4, COL16A1, PTHLH, MTPAP, CDR2, KDSR, STK39, PLAC9, ZBTB24, WRAP73, GCH1, ETV1, C1R, SCCPDH, ME1, TBC1D13, CASP6, IFI44, VANGL1, IGFBP7, MOXD1, ADARB1, IL1B, RNGTT, DAPK3, ZBTB5, BTN3A3, TCP11L1, PCED1A, RGS12, YIPF4, P4HA3, FLVCR1, GGT5, C1QTNF7, GDF5, ZBTB41, PEDS1, TTC39C, ABTB3, IFT80, FUCA1, ALDH1A3, PSMD1, ZNF660, C1orf74, MBTPS1, HEATR1, MRTFB, METTL22, DCP2, KCNMB4, NR3C1, SLC51A, SNRNP200, ORC3, MCM6, BMP1, CCNA1, IL17RB, RPP25L, PPIC, BST1, SIN3A, CMPK2, MTG2, SLC7A11, DDX60, RPP30, RBM45, CES2, P3H1, APC, LYN, TOLLIP, ANKRA2, APOBEC3F, GSAP, B3GLCT, CPOX, PGAP2, SLC39A10, SYNJ2BP, PLOD2, SLC16A7, NAA40, SFN, OAS3, GLMP, MRPL55, RNF25, SPCS2, DR1, TEFM, RABEPK, BAP1, EPS15, THY1, ZDHHC9, DUSP11, MCRS1, SPATA18, MX2, AGFG2, LNPEP, CARD16, ZNF880, ZNF473, NMI, BIN1, ZSCAN29, CCDC14, ENTPD7, PRRG4, OASL, PLAU, SLC66A3, SWAP70, CD9, AOX1, MCOLN2, CNST, CSF1, ZDHHC24, WDFY1, ALPK2, CLSTN3, MIB1, PDGFRA, WFDC2, MGAT4B, SACS, FKTN, ST3GAL2, KDM4A, APCDD1L, ADAMTS6, SERPINH1, ANO10, SEL1L3, RFX2, SLC39A8, MTERF1, ITGAV, SMAD4, TMEM260, INPP5K, ITGB2, SAA1, SH3YL1, FCHO2, ARL6IP6, RASA3, LRIG2, TECPR2, IFI27, RHBDF1, IL17RA, GPR180, ZFP64, ZNF605, SPINT1, PARP8, FBXO4, SYTL2, OCIAD2, ITGA5, MBP, LAMC1, CTSZ, EPSTI1, ZNF563, LAPTM4B, CHI3L2, TMEM154, VIT, EIF4E3, FICD, WDR24, CEP350, DPF3, TMEM44, IL1R1, RCN1, DHRSX, CUTC, ZBTB43, ZFYVE27, ICA1L, FAM161B, KREMEN1, ENTPD5, NID1, PARP14, FXYD5, SNX7, MSC, SH3TC1, CYBC1, CAPG, DPYD, ZNF594, ADCY6, CDIPT, PLIN2, DTX2, ECT2, UCHL1, EPS15L1, THBS2, GALNT5, GALNT18, STAMBPL1, MAP1B, CAB39L, KDM5B, TRIM4, CDC42EP1, AMPH, C3, PPP1R21, ZNF829, MDFIC, LPGAT1, GNG11, MYO1D, PTPN4, MBD4, IQCE, PCSK7, BTAF1, FAM114A2, PLK2, REEP3, JAG1, MEDAG, WIPI1, ANXA8L1, PLEK2, RNF31, ZNF24, APEX2, ME2, TTC21B, BNC2, COMMD7, CDKL5, IFIH1, TNFRSF9, SRGN, KDELR2, SOCS2, DHCR7, RNF135, FHIP1B, CHMP1A, CXCL5, CYP27A1, SEC23IP, CLCC1, GINS3, HSD17B11, DMRTA1, TMEM63B, LHFPL2, CPM, CYBA, EHD2, DCAF7, FAIM, ACOT9, KLHL12, AAR2, ZBTB47, RWDD2A, TRIM16, PLAAT4, ZNF436, SLC1A5, MRM3, ST6GALNAC4, PDIA5, MCUB, CTHRC1, BRAP, NT5E, TTLL1, SS18L1, RIPK2, ODAPH, E2F3, IL32, RHCG, HSD17B2, CAVIN3, ARSA, PARP11, OSCP1, LDAH, ZNF529, TMEM161A, TMEM52B, DNAJB12, RASGRP1, LMF2, AP1M1, MVD, YIF1A, COG1, STEEP1, ANAPC13, SYT14, KLHL36, ST3GAL4, AGA, EDN3, CD276, DCDC2, TNFAIP2, PPP2R2B, MAN2B1, PKP2, COQ2, DOCK7, IL15, MYO6, DIMT1, TNFAIP6, BMP6, KPNA1, MRPL37, KCNQ5, C5orf22, SLC40A1, DRAM1, FAM114A1, UBQLN2, SCLT1, PDLIM7, PXDN, CLDN12, PHF20L1, RSAD2, ZNF649, AMPD3, ZNF416, PJA1, FOXJ3, TRIM59, MACROH2A2, SLC44A1, SUGCT, WNT5A, COL1A1, ALDH4A1, ZNF300, MIOS, RECQL, CLCN3, KIF13B, TLE1, H1-0, ANXA3, RAB18, PGM2, AGTRAP, ARMH4, GAREM1, PARP12, ARID5A, AKR1A1, CLIC6, SAMD5, SH3BP2, KCNT2, MCOLN3, MFAP2, RNF121, PTGES, SPRYD7
Column: cornea-45-196-s004.xlsx-1076_downregulated_DEGs-gene_id

Paper: PMC12753121 (part 1 of 3)
